Paper: PMC11999881
Gene lists read by software from the paper's tables and supplementary files (Rummagene). Names were converted to human gene symbols, whatever the organism studied; row order is not kept.

Column: CAC2-45-486-s001.docx-0-Interactor_1_activator
Genes (12): AKT1, ALOX5, PDGFRA, PIP4K2A, PLCD1, PLCD3, PTGS2, PTK2, RRAS2, SYK, TLR7, VAV3

Column: CAC2-45-486-s001.docx-0-Interactor_2_target
Genes (9): AKT1, ARPC1B, CAPN2, CYFIP1, MAP2K2, PTK2, PXN, RRAS2, VAV3
